Source: Rummagene, which extracts columns of genes from supplementary tables. Genes are given as human symbols even where the study used another organism, and not in the table's order.

Genes (22): ZYX, CD72, CXCL11, CCL8, IDO1, TNC, TNFSF10, ITGAV, HLA-DQA1, NOX4, ABCC4, CDH1, IRF1, CXCL14, SEMA3B, CREB1, CXCL13, HLA-DOB, SLC22A17, DKK1, CCL13, SEMA3C
Column: 41598_2020_Article_80858.nxml--IRG_1
Caption: small variation (MAD = 0), 119 IRGPs were left for initial candidate IRGPs. Next, **2**  The information of 24 IRGPs in the selected modelTNFSF13BCETPC3NR2F6CMTM8FABP7TUBB3SHC4FABP4GNAI1PRKCBCXCR3PGFPPP3CBGPIPIK3CDVEGFCIL6STNR2F1NR2F2METSORT1ITK

Genes (23): CMTM8, NR2F6, TNFSF13B, MET, ITK, PIK3CD, PRKCB, FABP4, PPP3CB, NR2F2, SORT1, FABP7, IL6ST, TUBB3, GNAI1, CETP, C3, NR2F1, GPI, VEGFC, SHC4, CXCR3, PGF
Column: 41598_2020_Article_80858.nxml--IRG_2

Paper: PMC7806975
